Paper: PMC6591922
Source: Rummagene, which extracts columns of genes from supplementary tables. Genes are given as human symbols even where the study used another organism, and not in the table's order.

Column: 13046_2019_1270_MOESM1_ESM.docx-1-Gene_name
Caption: See Additional file **1**  Table S1. Correlation between USP3 protein expression and the clinicopathological parameters of GC. Table S2. iTRAQ ratios of down-regulated proteins in GC tissues. Supplementary materials and methods. (DOCX 53 kb)
Genes (37): ARPC3 COPRS RBBP8 HBB OTUB2 EXD2 GNAL NWD1 ASXL2 ELF4 PMM1 PPP1R3A EHMT1 PDE9A NCBP2 MAL2 MT-ATP6 CTIF TET2 SLC31A1 MET UEVLD MCRS1 CHD5 TUSC3 CLIC2 LAMA2 KRT86 WASF3 DUS1L CHKB SLC33A1 SCAI FGF9 BSN ORC3 FHL3

Column: 13046_2019_Article_1270.nxml--Gene_name
Caption: the BGC-823 cells carrying an empty vector was analyzed using iTRAQ experiments. In total, 563**1**  iTRAQ ratios of up-regulated proteins in GC tissuesMKLN1GLT13K2C1K1C9UBP3HNMTVN1R5KIFAP3ZN592OTOGLPER2CO9A3REM1C2D2AKIF12PSCACOG2APCELOV7SH3B4K2C5RBULK3ZN469SPC25SGO2POTEIMYEF2MCLN3H90B4LSM4TR61BLPIN1CA167NEBUSPRY3NR2CACHMP5CO6A5DOC11BPIA3OBSCNCNOT6NSUN4GILTPATZ1SUZ12MIC27SMOC1RTF2PAPOARBM42PAFAH1B2OAZ1ZBT11MET17GSK3BTYB4CTF18
Genes (33): CNOT6 LSM4 APC HNMT SPC25 MYEF2 VN1R5 COG2 NSUN4 SPRY3 IFI30 SGO2 PATZ1 RBM42 RB1 OBSCN PAFAH1B2 CHMP5 PSCA KIFAP3 POTEI SUZ12 ULK3 OAZ1 SMOC1 LPIN1 RTF2 MKLN1 OTOGL PER2 KIF12 GSK3B REM1
